Paper: PMC12440939
Gene lists read by software from the paper's tables and supplementary files (Rummagene). Names were converted to human gene symbols, whatever the organism studied; row order is not kept.

Column: DataSheet1.docx-0-Marker
Genes (19): CCR6, CD14, CD27, CD4, CD8A, CTLA4, ENTPD1, FOXP3, GATA3, IKZF2, IL17A, IL22, IL3RA, IL7R, ITGAE, KLRB1, NCAM1, SELPLG, THBD
